Paper: PMC4279091
Source: Rummagene, which extracts columns of genes from supplementary tables. Genes are given as human symbols even where the study used another organism, and not in the table's order.

Column: ijbsv11p0156.nxml--Gene_name
Caption: from muscle tissue using RNA extraction kit (DongSheng, China), following manufacturer's recommendations. Total RNA (**1**)  Primer sequences used for qRT-PCReNOSiNOSnNOSMi-2HARSKu-70DNA-pkcsTLR3TLR7TNF-αIL-6IL-1IL-10TGF-βMCP-1MCP-3MIP-1αGAPDH
Genes (11): TLR7 CCL7 CCL2 IL1B IL10 IL6 HARS1 GAPDH NOS3 TLR3 NOS1
